Gene lists read by software from the paper's tables and supplementary files (Rummagene). Names were converted to human gene symbols, whatever the organism studied; row order is not kept.

Genes (27): ITSN1, ABCC1, RXFP1, CLEC16A, GADD45G, ZNF148, ELAVL1, CLDN10, BRD3, MANEA, ADAM22, ARHGEF28, SETBP1, ETS1, LDLRAD4, ACTN4, CLXN, RGS17, RASEF, MGAT4A, ADARB2, WNT8A, MYO10, SYNE2, CDC42SE2, SCIN, VTCN1
Column: KEPI_A_2408146_SM8708.xlsx-Table_S4-Table_S4_Cell_type-specific_methylation_markers_of_kidney-EP_and_kidney-Endo_for_targeted_assessment

Genes (1128): SHH, SLC26A1, FAM90A1, HPN, QKI, HACE1, TAB1, IDH2, MEFV, BTAF1, PPP4R1, GTF2IRD1, AK4, CEBPG, MRNIP, GREP1, SLC25A34, XYLT1, ACTN4, RAPH1, TYROBP, JAK1, MTAP, SEPHS2, SLC16A13, SLC39A10, CNOT7, FAM20C, SH3BP1, ACSL1, XTBD1, MYMX, PWP1, PPP2R1B, DDO, BCL3, EDNRB, PIGV, MGAT4A, THOP1, ACTRT2, COX20, PLEKHA5, EPS8L2, CDS2, CUL9, TEP1, TGIF1, ULK2, QTGAL, SBNO2, SLC66A1, EPB41L5, PIK3R5, TBC1D16, FAM174C, TOR4A, DDIT4, HDHD3, PSMA6, KNSTRN, ZKSCAN1, VPS4A, PIP5K1C, GPAT3, RB1, MNT, ASB13, MSC, GPR146, NRARP, KLF15, SIAH2, QSOX2, TLE5, CD180, LRRC8D, NAT8, PARN, SKI, TRIB3, PANK4, ELK3, TSKU, POLL, DHRS1, JAK3, SSTR5, TM9SF1, TSKS, TONSL, ZNF521, RBPMS2, PPP1R14A, BCAT2, FGA, CCL20, PRLR, MICAL3, HAMP, KCNQ2, INSM1, SAMD4A, GRTP1, FXYD1, NPC1L1, PCOLCE, TOLLIP, EIF1, PRDM10, LYST, C1orf159, TEDC1, CNDP1, KIAA0232, SDS, CYP8B1, TRABD2B, PTPA, BTBD17, MYEOV, MATN2, FAM20A, TST, TCF7L1, GPR68, PTPRM, ANPEP, CLDN14, TMEM129, NR2F2, VTN, MICAL2, CCDC93, ASB1, NDEL1, LRRC3, ENPEP, PDLIM1, CDH4, CFB, CRISPLD1, NHERF2, TRPM2, KIAA1217, SET, HGFAC, SVOPL, UNC93A, ZCCHC14, SCAP, ACACB, SOFU1, LHPP, CERK, USP18, CDIP1, GRAMD4, HPCAL1, APOA2, SLC25A22, PROC, ZNF554, SNORC, ZC3H3, COL9A2, CA13, GM2A, XRCC3, HSD17B6, SORBS2, PAQR7, CYTH1, ALDH2, CDC42BPB, LMNB2, SULF2, ZUP1, HAGH, SELENOO, LILRA4, TRHR, TEF, ZNF395, IFFO2, DEXI, NAV1, DICER1, PLEC, CA5A, EIF3B, EBF1, ARRDC1, CYBA, GET4, SMG5, CD14, OPTN, ZNF517, SLC25A47, TPPP, SCO2, RRBP1, ADGRV1, SLC46A3, FBRSL1, CYRIA, ARL11, SMIM12, SLC10A1, CSAD, AGT, EFCAB6, SLC25A42, SLC22A23, CHN2, PEMT, LRRC43, STK17B, BBX, CBX4, ORM2, EEIG1, SECTM1, AQR, SLC46A1, SCAMP4, DIPK2A, FEM1A, LY6G5C, ACTL9, ANGPTL8, KCNG2, DYRK4, ALG1L2, SPAG9, HDGFL3, ZNF276, WWC2, TRAF7, MYO15B, RBM19, SLC25A19, SUN2, PSMC4, ITGB1, CNTN5, SPEN, HIC1, NPBWR2, STK32B, RIN3, COMMD7, APOH, GOLPH3L, GCC1, FASN, PEX16, FAM53A, FBXW5, TAMM41, FLT1, DCLK2, MYT1L, PHAF1, METRNL, GPSM1, NCOR2, PER3, GFRA2, CEBPA, ARL6IP4, RRP8, KDM4C, UGDH, TRABD, VSIG2, AP5B1, SLC25A37, PEBP1, MGMT, LHX3, CSPG4, TRPS1, ANK1, CRK, ZFTA, DACH1, AKAP8, TECR, SYCE3, CCND1, FOXJ1, INO80, ZFP36L1, PGBD5, ACER3, GSDMD, C1QTNF3, USP4, FOXL1, AGPAT2, SERPINC1, ELL, GLYATL2, DDB1, SGK2, SLC25A33, TBC1D22A, TPCN2, CABP7, PHYHIP, NKIRAS2, KLRK1, DUSP16, FTCD, CDCA4, CPQ, SLC37A1, FRMD4A, SLC29A3, APOC3, LAT2, KIAA0930, RAB33B, PXDC1, CABYR, PALM2AKAP2, WWOX, TXNDC11, ENPP6, LAMA3, CCDC57, LRP5, TIE1, IRF2BP1, STK32C, SCLY, TTLL10, PSD3, ABCC6, HJURP, CUX2, ZNF43, H6PD, MVK, CBS, RARRES2, AGO4, CPN2, TMPRSS6, HNF4A, ADAP1, LRCH1, BNIP5, TBX3, A2M, BCAS4, RNF130, PDGFA, RTN4RL2, CDADC1, UBAC1, DHX34, PMEPA1, GRIN3B, SIRPA, SLC27A5, ADRM1, RAPGEF1, GALNT17, NFATC1, ATP4B, ARL16, ENTR1, CSF3R, DDX17, TTC6, RFNG, FUOM, PF4, ZHX1-C8orf76, PKLR, COPRS, GPER1, BANP, TTYH3, KYAT1, TIMM44, KDM8, DPF3, PCK1, TOM1, EPN1, GPR35, CAPN12, DGKD, HOPX, COL18A1, TWIST1, AKT1, KLHL23, DAB2IP, SKIL, FBXO17, KLHL36, SIGLEC6, EEF1AKMT1, SLC25A10, ADRB2, SRD5A1, MYO15A, SLC45A4, ZMIZ1, ITGAE, SLC13A5, LFNG, CNKSR3, PRDM15, GRHPR, C12orf57, ZC3H7B, HHEX, FUT5, PTGIR, PIK3CG, LRRC75B, DCTD, VWF, FUT1, UBE2E1, TNRC6B, NDUFS7, MTG2, UPB1, SS18L1, PRKAA1, PLIN2, SCARF1, PDZRN4, KALRN, IQSEC1, ATP5MJ, KDM4B, ADCY10, CAMK2B, ARRB2, QRFP, C4A, SDHAF1, SLC43A3, SELENOP, POMGNT2, RPS6KA2, DTX1, COP1, IRF7, PRCD, TBC1D7, DOT1L, GYPC, LIME1, RCBTB1, TIPE1, ETNK2, RREB1, PRR5, CAPN8, SMIM19, PFKFB3, BLOC1S4, FAM50B, RXRA, RGS6, SNX29, CPEB4, PDK2, DRGX, DCXR, CPNE6, ASPSCR1, EVL, MTSS2, MAN1C1, SIGIRR, TNS1, SQLE, IL21R, KNDC1, TMEM125, TRMU, LATS2, ADAMTS2, UCP3, MOGAT2, SH3GL1, TICAM1, GPT, TOP1, CACNA1H, MAB21L4, IRS1, NEU4, SLC12A7, RFT1, TULP2, SAPCD2, BIN1, CCDC149, APOC2, INSR, C6orf118, B4GALT5, MASP2, HSPB9, WFS1, ZBTB7A, SLC9A8, C14orf180, ADARB1, MARCHF2, KDM7A, ATXN7, NECAB2, MTA1, PRADC1, ANKRD12, CD28, IQSEC3, KCTD15, CPEB3, ZNF423, AHNAK2, PHLPP1, NLRP12, SLC22A16, OTUB1, LRRFIP1, RPL37, ARHGAP12, RAB2A, DYNC2LI1, LRRC32, PITPNA, LMO1, ARHGEF10, AIG1, HMX1, IRS2, MEAK7, SYNJ2, UROC1, NLRC5, TK1, CAPN15, MFNG, CFL2, B3GNT5, ERRFI1, RPL13, RAP1GAP2, ITIH1, RNF166, ANGPTL4, HSD17B14, CD9, CCT5, SESN2, CLCA1, FAM76B, C1orf198, CHRM3, ATF7IP2, DAZAP1, MAG, BCL2L11, PPP1R27, TEX2, CPSF4L, ACAA1, NINJ1, ACADS, ZCCHC2, TTPAL, NUP210, MBP, KCNV1, PCNX1, ARHGEF7, BRF2, PTPRJ, ABCA1, MGST1, DIPK1B, SLC2A4RG, KDELR2, CHLSN, SATB2, ALDH8A1, ICAM3, PRB1, THAP4, EGFL7, JPH3, CRYGA, ASGR2, CAPS, CHFR, C1S, RAB20, NDST2, SHANK2, OPLAH, GSTP1, GLDC, KDM2B, HIP1R, SYBU, FAM78A, TNK2, SLC30A10, RASSF5, PTDSS2, HSPA1A, SH3BP2, DRD4, ZBTB18, APOE, BSG, NPHP4, APOC1, AHCY, RHEX, IRF2BPL, NOX3, GPX3, ATAD3A, CALM3, CGN, RASD1, APOF, STK24, ECH1, KIF26A, PCBD1, ZNF750, ADAMTS15, KLF2, FUBP3, ATP2C2, SLC44A1, CCL16, EFHD1, PRMT8, FOXK1, FGB, ATP11A, PTMA, IST1, TTLL11, NDUFB7, NCF4, ZNF493, CACTIN, XKR4, CYBC1, CNTNAP2, E2F3, ZNF578, CTSZ, TMEM108, SLC37A4, PECR, PEX10, FZD1, DHCR24, UXS1, CTBP1, CASZ1, TNP1, MANBAL, ABTB2, EPHX1, NECTIN2, LDLRAD4, RARS1, SCUBE1, PSEN1, RASSF4, CAMK1D, DNAJA1, FADS1, TMEM11, FDXR, LPP, ELF3, SULT2A1, ISYNA1, GTF2I, TLE2, TTI1, ERO1B, MTSS1, MECOM, WNT5A, PIERCE1, MRPL48, TXNRD1, SLC38A10, BOK, LRRC4B, KLF11, AGXT, NXN, ERMARD, GPR132, SLC19A1, IGF2BP3, UBR3, ST6GAL2, TUBGCP2, POM121L12, C16orf54, GSTZ1, NAPRT, OMP, CELF1, SLC25A13, GLTPD2, PROZ, TNS3, G6PC1, SLC9A3, ENPP7, EGFR, SLC25A25, ENO1, INSIG1, CRYAA, IRF2, ERICH2, CRIP2, THUMPD2, RCOR1, AGPAT3, CACNB2, ACTB, CCDC85B, KIFC3, SPATA31G1, PHYHD1, ZNF682, NR2F6, CEBPD, KHK, RMI2, RAI14, IGFALS, ISG20, RASIP1, PLD4, SCP2, PAFAH1B2, CFHR4, DHODH, USH2A, LECT2, RNF126, TEN1, SLC43A1, C20orf204, ERICH1, NKX2-8, MPRIP, CYP2D6, MPV17L, TAF1B, NTHL1, ZFHX3, HPD, EFHB, SKOR1, ST6GALNAC2, DAAM1, CARD11, RYR3, UBALD1, SERPIND1, HTRA3, AFMID, FRMD4B, CNBP, SERPINF1, PRKCG, GSE1, MC2R, RNF186, CTIF, WNT7A, MTUS1, TMEM179B, GPT2, CHST15, MFSD2B, LIN28A, SLC45A1, ADAMTSL4, ELOA, ENAH, LRRC25, ERG, AHSG, KMT2B, ZBP1, TNRC18, FDFT1, EIPR1, SIAH3, FAM234A, VPS37B, SH3RF1, HABP4, STK11, ARL4D, CLASRP, MRPL28, MCF2L, IGSF23, AGMAT, ZFPM2, KLHDC4, KAZN, SLC22A12, ATP2B2, WDR4, DUS1L, FXN, ECHDC2, VAV2, FLT4, JDP2, OSBPL11, ACSF3, P4HB, IAH1, PFN3, OR2G3, LNX2, ERGIC1, FRS2, KIF26B, SLC34A1, HOGA1, KIAA2013, TMEM200B, TBC1D1, ATF5, TEX101, MAP3K8, RAB40C, NADK, FN3K, ADGRE1, CDC7, PPARA, DCUN1D1, SERPINA3, SSH1, CLPTM1L, ARHGDIA, RFLNA, ZNF281, AQP9, SAMHD1, PARVG, STIMATE, ZMYND11, CLXN, ACBD4, TMEM176B, ATPAF2, NOL10, CLUH, PRSS27, MSH2, MAD1L1, COL5A1, RCAN1, PXDN, TRIM62, OAF, ITIH4, FAAP20, SMG6, TMEM37, DTNBP1, AGPAT4, ZFPM1, CLTCL1, SREBF1, COMT, ABR, MAN2B2, CYB5A, NEURL1B, EIF4EBP1, PLEKHG4B, MDN1, SARDH, SRF, UVSSA, PARVB, CHODL, TMEM14B, PDXK, SERPINF2, GALR3, BRI3, CASP8, CSNK1D, CRTC3, ABLIM1, MAF, SLC24A4, MSRB1, RIC1, PIK3R4, IGF2BP1, ACVR1, ADCY9, NAXD, ZBTB38, NUDC, TNFRSF10D, CSF2RB, RGMA, MAP4K1, MRPS35, TMEM53, DIP2A, GPAM, ELAVL1, TIRAP, EDEM1, NFIC, TMEM135, LRG1, HOXB3, HK2, CNDP2, CENPX, ZSWIM7, HSD3B7, MORN1, MNMIP1, CYP27C1, ARHGAP35, RAC3, NF1, VWA7, SHMT1, AP2A2, RFPL2, MISP, TFR2, TPRN, MYO9B, VASN, RPL26L1, REXO1, DCUN1D4, LRFN5, SLC35E1, ACSS1, CERS4, FGF21, GLYATL1, OXNAD1, HIPK2, BAIAP2, FRRS1, MTMR7, MAGI1, CDK5RAP2, UBAP1, STK10, NFIX, IFNGR2, NKAIN2, TAF6L, LITAF, CRMP1, IL17REL, MTERF4, DPP9, HOXB2, DUSP6, CD6, PLA2G6, PREX1, CDK2AP1, CNTNAP5, CCND3, ATRN, CRYL1, APOA1, SLC2A14, MDFI, BCL2L14, SOX17, COQ8A, ASGR1, SLC38A3, IP6K2, EDN2, FCGRT, SPOCK3, SLC52A3, ASPG, TNFRSF6B, ALDH3A2, HRH2, SPNS2, TMPRSS9, SLC66A2, GOT2, TMEM240, MAMDC4, QPRT, INPP5A, C16orf95, CDK9, PHYH, CTPS1, SNAPC4, CHSY1, NEDD4, IL36R, ADORA2A, SDK2, TGFBR3L, RBP4, MTHFS, GCSAML, ZFP64, USP14, SLC2A2, ACOT7, C19orf12, CYSTM1, JADE1, ITPKB, GATD3, IL6R, RDH16, SCARB1, DCLRE1C, SIRAL2, IQCE, NUDT16L1, GRHL1, ARPC5L, POLE, ECE1, MLLT1, RWDD4, IGSF9B, COMP, TRAPPC3, CARS1, SLC22A1, MICU3, DAOA, TRAF3, XYLB, BPHL, LHX6, KCNQ1, TRIB1, COL23A1, HYAL1, ONECUT1, CCR7, IFT38, PLCB4, LSM4, THAP5, PTK2B, SLC20A2, AMN, SPTBN1, CSMD3, ATAD3B, CMTM7, IER2, F2, CDRT4, DAP, KIF27, NDUFV2, NUPR1, FOXP1, FAM8A1, SEPTIN9, SLC17A9, CAMKK1, SPON2, RNF17, FAABTP, OR2A5, PTTG1IP, UCKL1, COBL, ZYG11B, LIPC, KIAA1614, UBE2G1, OPRK1, SYNGR2, MTCH2, RAMP1, NQO2, CTSB, ST6GAL1, ASS1, AP5Z1, MPND, HAL
Column: KEPI_A_2408146_SM8708.xlsx-Table_S5-Unnamed_13

Paper: PMC11459754
